Gene lists read by software from the paper's tables and supplementary files (Rummagene). Names were converted to human gene symbols, whatever the organism studied; row order is not kept.

Genes (6): DISP3, EYA4, FOXE1, SFRP1, SLIT2, SOX17
Column: v1.xml-Table_2-Marker_gene; v1.xml-Table_4-Marker_gene

Paper: PMC5511555
